Paper: PMC7286093
Source: Rummagene, which extracts columns of genes from supplementary tables. Genes are given as human symbols even where the study used another organism, and not in the table's order.

Column: v1.xml-Table_2-Unnamed_0
Genes (20): CDC42, PIK3R1, PLCG2, HSPB1, MAPK1, KRAS, RAC1, SRC, MAP2K1, HIF1A, PXN, RAC2, VEGFA, TGFBR1, AKT2, NFATC3, RAC3, PRKCB, RAF1, SMAD2
